Paper: PMC9797685
Source: Rummagene, which extracts columns of genes from supplementary tables. Genes are given as human symbols even where the study used another organism, and not in the table's order.

Column: Table1.DOCX-3-DIAPH1
Caption: Click here for additional data file
Genes (49): PDE6B, GRB2, PPFIA3, HCK, BAIAP2, FHDC1, TLN2, SOWAHC, HSPA4L, PKD2, RHOC, CLIP1, TES, DAAM2, RHOF, LRP1, MTOR, FMNL1, PRPF18, UBL7, CDC42, RHOA, MYO1E, ZDHHC5, SRGAP2, UBA6, DCAF7, AGER, PTPRF, CCNL2, SKI, TTC4, FMNL2, VIRMA, UBE2M, UPF1, PPM1F, PFN2, FBXW8, DLAT, TCERG1, IQGAP1, XPO6, LRRK2, DIAPH2, DIAPH3, RHOD, RHOB, DAAM1

Column: Table1.DOCX-3-Unnamed_1
Caption: Click here for additional data file
Genes (100): BCL10, CDH1, CGN, CORO2A, SH3RF2, DNM2, TAGLN2, LRRC1, TMBIM1, ATG16L1, LGALS3, KCNK1, BFAR, HNRNPAB, MPZL3, B3GNT3, ARHGEF5, HNRNPF, CTTN, PLEKHA7, TMC7, GATAD2A, EFNB1, ZBTB7A, LMO7, CAPN1, SRC, STK39, ARF6, LIPH, IQGAP1, CTDSP1, LAD1, TES, BAZ1A, TNIP1, RELA, AAMP, ZDHHC9, SLC10A3, ABTB2, STK24, CAPN2, ZDHHC5, PRELID2, C1orf116, F11R, UBE2I, OSBPL3, MVP, TMEM92, PELI1, MARK2, CNNM4, HARS2, PNP, LONRF3, F2RL1, SDC4, CCDC120, VDAC1, RHOF, WDR55, CTNNA1, TNFRSF10A, SLK, TUFT1, HECTD1, RPS6KA4, ZDHHC3, TMEM63B, KLF3, ZDHHC7, OSBPL2, POLD4, LDLR, TJP2, SH3RF1, FA2H, SMG7, EPB41L1, PCDH1, TOR4A, CHP1, ADGRE5, BTBD10, PARD6B, ARL6IP1, CTNND1, ZBTB7B, MGAT4B, SMAD3, ST14, PATL1, ASAP2, AGFG1, ELF4, KCTD5, CLINT1, APH1A

Column: Table1.DOCX-3-DIAPH2
Caption: Click here for additional data file
Genes (49): TCERG1L, RHOD, FMNL2, PPFIA3, FHDC1, RHOU, CCNL2, DAAM1, TCERG1, YES1, PRPF18, RHOBTB3, SRC, SPDL1, PDE6B, PDE6A, RAC3, FRK, DLAT, FMNL1, ELOB, RAC1, CDC42, RHOQ, PDHX, DIAPH1, RHOG, TENT4B, RHOC, RHOB, RAC2, RHOH, FMNL3, RHOV, DIAPH3, RHOBTB1, RHOJ, RND3, VIRMA, POLR1A, PRPF40B, CTDP1, RHOA, RHOF, DAAM2, FYN, RHOBTB2, RND2, RND1

Column: Table1.DOCX-3-Unnamed_3
Caption: Click here for additional data file
Genes (100): ZC3H15, STAU1, CTNND1, ABI1, ACTR3, HNRNPF, ACER3, YIPF4, CSNK1G3, ACBD3, SPRED1, SDHD, CD2AP, MCMBP, STRN, TOX4, FBXO34, RO60, MAT2B, G3BP1, KRAS, SRFBP1, CHMP3, PPP3R1, ATRX, ROCK2, BFAR, CAB39, RAB8A, TRIM44, RAB3GAP1, ELF4, HNRNPK, STK26, DDX21, ARL5B, GPD2, CASK, ATP11B, UEVLD, FEM1C, YME1L1, YIPF6, VPS35, CERS6, SEPTIN10, ARHGAP42, EIF3A, TBC1D8B, PRRC1, PTBP3, PRPF40A, SPOPL, KIF5B, CAPZA2, GORASP2, RBM7, MBNL3, SPTY2D1, NHEJ1, AGPS, SMNDC1, PDZD8, OTUD7B, MPZL1, ZDHHC9, HNRNPU, RSF1, TRAF6, KLF3, DYNC1LI2, TSLIG2, COPS2, TM9SF3, PRKAA1, TCF7L2, GNL3L, WDR44, ADD3, SLC44A1, CTTNBP2NL, CRIM1, ZFP91, SLAIN2, PGGT1B, DCTN5, ERLIN1, FCHO2, GCC2, ACTR2, DDX18, RBM27, POF1B, SP3, SEC23IP, CKAP5, YY1, SLC25A43, CAPRIN1, ARHGAP5

Column: Table1.DOCX-3-DIAPH3
Caption: Click here for additional data file
Genes (49): RHOF, PDE6B, WWOX, PDHX, RHOQ, FMN2, HDAC6, EFTUD2, SRC, VIRMA, RHOA, RHOV, DIAPH1, FMN1, KATNAL2, PRPF40B, CCNL2, CDC42, CCDC183, RAC2, FMNL1, FRK, DAAM2, PDE6A, NCKIPSD, DAAM1, RHOC, DIAPH2, DLAT, FHDC1, FYN, CENPA, SCN2B, PLEKHA4, KIF14, FMNL2, HRAS, TCERG1, CCNB2, FMNL3, YES1, PRPF18, KATNAL1, RAC1, CCNB1, ENPP6, TCERG1L, RHOB, PTBP3

Column: Table1.DOCX-3-Unnamed_5
Caption: Click here for additional data file
Genes (99): SPDL1, GINS1, SMC4, NCAPG2, PRIM2, GINS2, CCNA2, CDK1, KIF18A, KIF20A, ASF1B, MZT1, BRIP1, SGO1, DEPDC1, CEP55, PAICS, MELK, ZWILCH, AUNIP, ANLN, CENPI, FIRRM, MCM2, KIFC1, ZWINT, CKAP2L, NDC1, CCNB1, KIF11, KIF4A, DLGAP5, PRR11, ZNF367, NEIL3, RAD51AP1, INCENP, SHCBP1, RFC3, DSCC1, CENPF, FOXM1, HMMR, TTK, CDCA4, ERCC6L, SGO2, CDCA2, E2F7, CENPN, CKAP2, NEK2, BUB1B, CENPK, DTL, MAD2L1, CLSPN, CENPE, CCNB2, NCAPH, PIMREG, CIP2A, NUSAP1, BORA, HJURP, KIF18B, ECT2, ORC6, WDHD1, ASPM, ARHGAP11A, MCM6, MCM10, RACGAP1, PLK4, RUMY2, KIF14, CENPA, CHEK1, UHRF1, AURKA, MTBP, KIF20B, RUMY4, CDC6, NUF2, MCM4, KIF2C, CDKN3, NUP155, KIF23, GMPS, BUB1, TPX2, EXO1, RAD51, SKA3, NCAPG, ORC1
